Paper: PMC3820606
Source: Rummagene, which extracts columns of genes from supplementary tables. Genes are given as human symbols even where the study used another organism, and not in the table's order.

Column: pone.0079771.nxml--Unnamed_2
Caption: genetic architecture. Genome-wide association studies (GWAS) have identified 10 different loci associated with AD (**Table 1**)  Late-onset Alzheimer’s disease associated genes/variantsAPOEBIN1CLUABCA7CR1PICALMMS4A6ACD33MS4A4ECD2AP
Genes (10): ABCA7, APOE, BIN1, CD2AP, CD33, CLU, CR1, MS4A4E, MS4A6A, PICALM
